Paper: PMC8868268
Source: Rummagene, which extracts columns of genes from supplementary tables. Genes are given as human symbols even where the study used another organism, and not in the table's order.

Column: antioxidants-11-00303.nxml--Gene
Caption: factors and the multiple of differential gene expression, we identified 12 important transcription factors (**Table 1**)  Important regulatory factors in pathogenesis of ALSCEBPDSTAT6RUNX1GABPB2CEBPBFOXO1PAX6RELSTAT5AFOXJ1SMAD3NOG
Genes (12): SMAD3, PAX6, GABPB2, FOXO1, CEBPD, REL, STAT6, CEBPB, FOXJ1, NOG, STAT5A, RUNX1
